Paper: PMC11143186
Gene lists read by software from the paper's tables and supplementary files (Rummagene). Names were converted to human gene symbols, whatever the organism studied; row order is not kept.

Column: 41598_2024_62542_MOESM1_ESM.docx-2-Unnamed_0
Genes (5): C3, C4A, C2, C6, C5
